Paper: PMC9020963
Gene lists read by software from the paper's tables and supplementary files (Rummagene). Names were converted to human gene symbols, whatever the organism studied; row order is not kept.

Column: 9982449.f1.docx-0-Gene
Caption: Supplementary Table S1: analysis of mtDNA mutations identified in patients with thyroid carcinomas. Supplementary Table S2: clinical characteristics of patients with thyroid carcinomas  Click here for additional data file
Genes (10): MT-ND4L, MT-ND3, MT-ATP6, MT-ND1, MT-ND5, MT-ND6, MT-CO1, MT-CO2, MT-ND2, MT-ND4
